Gene lists read by software from the paper's tables and supplementary files (Rummagene). Names were converted to human gene symbols, whatever the organism studied; row order is not kept.

Genes (2370): ABCA1, ABCA12, ABCA2, ABCA7, ABCA8, ABCB1, ABCB11, ABCB4, ABCC1, ABCC2, ABCC8, ABCE1, ABCG2, ABHD14A, ABHD14B, ABLIM2, ABTB3, ACACB, ACAP1, ACAP3, ACKR3, ACO1, ACOD1, ACP3, ACP6, ACSL1, ACSM6, ACTMAP, ACTN3, ADAM15, ADAM29, ADAM32, ADAMDEC1, ADAMTS10, ADAMTS12, ADAMTS13, ADAMTS16, ADAMTS17, ADAMTS18, ADAMTS6, ADAMTSL2, ADAMTSL4, ADCY2, ADCY4, ADCY7, ADCY9, ADGB, ADGRA2, ADGRA3, ADGRF5, ADGRL1, ADGRL2, ADGRV1, ADH5, ADSL, ADSS2, AFAP1, AFF2, AFF4, AFM, AFMID, AGAP1, AGBL2, AGFG2, AGO1, AGO3, AGPS, AGT, AHCTF1, AHCYL1, AHNAK, AHNAK2, AHRR, AIRE, AKAP3, AKAP7, AKNA, AKT1S1, ALDH16A1, ALDH2, ALDH3B2, ALG1, ALG3, ALK, ALKBH7, ALS2CL, ALX4, AMER1, AMMECR1L, AMN1, AMPH, AMY2A, AMY2B, AMZ2, ANGPT1, ANK3, ANKDD1B, ANKFN1, ANKH, ANKHD1, ANKHD1-EIF4EBP3, ANKIB1, ANKRD12, ANKRD17, ANKRD26, ANKRD30A, ANKRD34A, ANKRD52, ANKRD55, ANKRD62, ANKS1B, ANO2, ANO5, ANP32B, ANTXRL, ANXA7, AOAH, AOPEP, AP1G1, AP1G2, AP4S1, API5, APLP2, APOB, APOBEC3F, APPL2, AQP7, AQR, ARAF, ARAP3, ARCN1, ARFGEF1, ARFGEF3, ARHGAP15, ARHGAP21, ARHGAP22, ARHGAP25, ARHGAP26, ARHGAP27, ARHGAP31, ARHGEF10, ARHGEF11, ARHGEF19, ARHGEF26, ARHGEF28, ARHGEF37, ARHGEF6, ARID4B, ARMC10, ARMC12, ARMC2, ARMC5, ARRB1, ARSF, ASB5, ASH1L, ASNSD1, ASPG, ASPH, ASPM, ASTN2, ASXL1, ASZ1, ATAD2, ATAD2B, ATAD3C, ATAD5, ATG14, ATG3, ATIC, ATM, ATOSA, ATP10A, ATP11B, ATP13A2, ATP13A4, ATP2A3, ATP2C1, ATP2C2, ATP4A, ATP5MC2, ATP6V0A1, ATP6V0A2, ATP6V0D2, ATP6V1C1, ATP6V1C2, ATP6V1D, ATP8A1, ATP8B1, ATP9A, ATR, ATRX, ATXN2, ATXN7, AVIL, AXDND1, AZIN2, B3GALNT1, B3GAT3, B4GALNT3, B4GALT2, B4GALT3, B4GALT6, BACC1, BAG3, BAG5, BAIAP3, BANK1, BAZ1A, BAZ2B, BCAR1, BCAS1, BCAT1, BCORL1, BCR, BDP1, BEND3, BICC1, BIRC6, BIVM, BIVM-ERCC5, BLOC1S2, BLOC1S6, BLTP1, BMP2K, BNIPL, BOLA1, BOP1, BPIFA3, BPTF, BRAP, BRAT1, BRCA2, BRINP1, BRINP2, BROX, BRPF1, BRPF3, BSG, BSN, BTAF1, BUB3, BUD13, BYSL, C10orf88, C15orf40, C19orf47, C19orf73, C1RL, C1orf94, C2CD2, C2CD3, C6orf62, C7, C8A, C9orf152, CAB39L, CABIN1, CABYR, CACNA1A, CACNA1C, CACNA1D, CACNA1E, CACNA1S, CACNA2D1, CACNG4, CACTIN, CADPS2, CALB2, CALM3, CALR3, CAMTA2, CAND1, CANT1, CAPN13, CAPS2, CAPZA1, CARD10, CARM1, CARMIL1, CASP10, CAT, CATSPERD, CATSPERT, CBARP, CBLN4, CBX2, CC2D1B, CCAR1, CCDC112, CCDC138, CCDC15, CCDC169, CCDC169-SOHLH2, CCDC174, CCDC18, CCDC180, CCDC190, CCDC30, CCDC38, CCDC40, CCDC57, CCDC61, CCDC62, CCDC88C, CCL11, CCL19, CCL3L3, CCN1, CCNC, CCNF, CCNT1, CCNY, CCR6, CCRL2, CCT2, CCT4, CCT8, CD101, CD109, CD37, CD86, CD99L2, CDC23, CDC27, CDC40, CDC42BPA, CDC42BPB, CDC6, CDC73, CDCP1, CDH13, CDH23, CDH24, CDH5, CDHR1, CDHR4, CDK2AP1, CDK4, CDK5, CDKAL1, CDKL5, CDT1, CEACAM16, CEACAM19, CEBPG, CEBPZ, CELSR1, CENPE, CENPF, CENPN, CENPU, CEP112, CEP120, CEP170, CEP192, CEP250, CEP290, CEP295, CEP350, CEP43, CEP63, CEP70, CEP78, CEP83, CEP85L, CEP89, CEP95, CEP97, CERS6, CES4A, CFAP20DC, CFAP251, CFAP44, CFAP54, CFAP61, CFAP70, CFAP74, CFAP91, CFH, CFHR1, CGN, CHD1, CHD3, CHD5, CHD9, CHEK2, CHN1, CHODL, CHST2, CHST6, CHURC1, CHURC1-FNTB, CIB2, CIDEA, CILP2, CIMIP2A, CIRBP, CIROZ, CKMT2, CLASP2, CLCA1, CLCA2, CLCN1, CLCN6, CLDN20, CLDN8, CLEC12A, CLEC16A, CLEC4G, CLIC3, CLIP1, CLNK, CLRN1, CLUH, CLUL1, CLYBL, CMBL, CMSS1, CMTM2, CNBD2, CNDP2, CNGA1, CNGA2, CNGB1, CNGB3, CNKSR2, CNN1, CNN2, CNNM2, CNOT9, CNTD1, CNTN1, CNTNAP1, CNTNAP3B, CNTNAP4, CNTRL, COASY, COBL, COL11A1, COL11A2, COL13A1, COL14A1, COL16A1, COL1A1, COL24A1, COL3A1, COL4A2, COL4A3, COL4A6, COL5A2, COL5A3, COL6A3, COL6A6, COL7A1, COL9A2, COMMD7, COPG1, COPS4, COQ5, CORO7, CORO7-PAM16, CPA2, CPAP, CPB2, CPD, CPEB4, CPLANE1, CPNE6, CPOX, CPS1, CPT1C, CPXM2, CR1, CR2, CRB1, CREBBP, CREBRF, CREM, CRIM1, CRLF3, CRMP1, CRNKL1, CROT, CRTC2, CSDE1, CSE1L, CSMD3, CSNK2A2, CSPG4, CSPP1, CST6, CSTF2T, CTBP2, CTCFL, CTIF, CTNNA2, CTNND2, CTR9, CTSL, CTTNBP2, CUBN, CUL4B, CUL7, CWC22, CXCL12, CXXC5, CXorf58, CYFIP1, CYLD, CYP20A1, CYP26A1, CYP2D6, CYP3A5, CYP3A7, CYP4V2, CYSRT1, CYTH1, CYTH4, D2HGDH, DAB2IP, DAG1, DALRD3, DAZL, DBF4, DBF4B, DBT, DCAF6, DCAF8, DCP1A, DCP1B, DCT, DCX, DDAH1, DDOST, DDX10, DDX39B, DDX54, DDX55, DEDD, DEFB125, DEGS1, DENND1A, DENND2C, DENND4A, DEPDC1, DEPDC5, DERA, DGAT2, DGKB, DGKH, DGKK, DHODH, DHRS7, DHRS7B, DHRS7C, DHTKD1, DHX29, DHX36, DHX57, DHX58, DHX8, DIDO1, DIP2B, DIP2C, DISP2, DISP3, DLAT, DLGAP5, DMAC2L, DMC1, DMD, DMXL2, DNAAF1, DNAH10, DNAH11, DNAH14, DNAH17, DNAH2, DNAH3, DNAH5, DNAH7, DNAH8, DNAH9, DNAI1, DNAI4, DNAJA4, DNAJB4, DNAJC13, DNAJC14, DNAJC16, DNAJC18, DNAJC3, DNASE1L1, DNASE2B, DNM2, DNMBP, DOCK1, DOCK11, DOCK7, DOCK8, DOCK9, DOK3, DOP1B, DPP10, DPYD, DPYSL2, DQX1, DRC3, DRC9, DSC1, DSC2, DSCAM, DSCAML1, DSG1, DSG2, DSP, DST, DTL, DTNBP1, DUOX2, DUSP19, DUSP28, DVL1, DYDC1, DYDC2, DYNC1H1, DYNC1LI2, DYRK1A, DYRK4, DZIP1, DZIP3, E2F4, EAPP, EBF1, ECE1, ECPAS, ECT2L, EDAR, EDC3, EDNRA, EEA1, EEF1AKMT1, EFNA5, EFR3A, EFS, EFTUD2, EGFR, EGR1, EGR3, EHD1, EHMT2, EIF2AK2, EIF2AK3, EIF3A, EIF3M, EIF4A3, EIF4EBP2, EIF4G1, EIF5A2, EIF6, ELAC2, ELN, ELOA2, ELOVL1, ELP1, ELP2, ELP5, EMC7, EMC9, EME1, EME2, EMILIN2, EML5, EMSY, ENAH, ENPEP, EP400, EPAS1, EPB41L4B, EPCAM, EPDR1, EPHA10, EPHB1, EPHB6, EPPK1, ERCC6, ERGIC2, ERI1, ERICH3, ERLIN2, ERN1, ERO1B, ERP44, ESPL1, ESX1, EVC2, EVI5, EXD3, EXOSC10, EXOSC2, EYS, EZH2, F11, F9, FAH, FAM124B, FAM13B, FAM161B, FAM170B, FAM171B, FAM221B, FAM50B, FANCC, FANCG, FAP, FARP1, FAT1, FAT3, FBN2, FBN3, FBRS, FBXO15, FBXO16, FBXO34, FBXO6, FBXW10, FBXW9, FCGR2A, FCGRT, FCHO1, FCHO2, FCHSD2, FCRL3, FDFT1, FER, FERMT2, FGD1, FGD3, FGF8, FGF9, FHIP2A, FHIP2B, FIG4, FIGN, FIGNL1, FKBP2, FKTN, FLG2, FLNC, FLOT2, FLRT1, FLT3, FLVCR1, FMN1, FMN2, FMR1, FN1, FNDC3A, FNDC3B, FNIP1, FOLH1, FOSL2, FOXA3, FOXJ2, FOXK1, FOXK2, FOXL2, FOXN1, FOXO3, FOXP2, FPGT-TNNI3K, FRA10AC1, FRAS1, FREM1, FREM2, FREM3, FRMD3, FRMD7, FRMPD1, FRMPD2, FRMPD3, FRY, FRYL, FSD1, FSD1L, FSHR, FSIP1, FSIP2, FSTL4, FTSJ3, FUBP3, FUT8, FXR2, FYB1, GABPA, GABRQ, GALM, GALNT10, GALNT11, GALNT8, GALNTL5, GAPVD1, GAREM2, GARIN5B, GARNL3, GARS1, GAS2L3, GATA1, GATAD2A, GBF1, GBX1, GCA, GCN1, GCOM1, GDAP1, GDF10, GDF3, GDF5, GDI1, GEMIN4, GFRA2, GFRAL, GGCX, GGNBP2, GGT7, GHDC, GINS1, GIPC3, GJA1, GKAP1, GLI3, GLYCTK, GMPPB, GMPS, GNAO1, GNB1, GNL3L, GNLY, GNPTAB, GOLGA3, GOLGA5, GOLGA8H, GOLGB1, GOLM1, GORASP2, GOSR2, GOT1L1, GPAA1, GPC3, GPC5, GPD1L, GPI, GPR155, GPR162, GPR34, GPR39, GPR50, GPR61, GPRIN3, GPS1, GPSM2, GREB1, GRHL1, GRHL2, GRIA4, GRID2, GRIK1, GRIK2, GRIN1, GRIN2C, GRIN3B, GRK2, GRM4, GRM8, GSPT1, GSTCD, GTF2I, GTPBP10, GUCA2B, GUF1, GYPB, GZMM, H2BC11, H6PD, HACL1, HAPLN3, HAPSTR1, HAUS3, HAVCR1, HCRTR1, HCRTR2, HDAC8, HEATR1, HEATR6, HELZ2, HEPACAM2, HEPHL1, HERC1, HERC2, HERC6, HGD, HGH1, HHLA1, HHLA2, HIF1A, HIPK4, HIVEP1, HIVEP2, HK2, HKDC1, HLA-F, HLTF, HMCN1, HMGXB4, HNRNPA1L2, HNRNPH1, HOMER1, HOOK1, HOOK2, HOXA10, HOXA5, HOXB5, HOXC10, HOXD1, HPGD, HPS6, HPSE, HS3ST4, HSD17B12, HSD17B8, HSP90B1, HSPA4, HSPA5, HSPA6, HSPH1, HYKK, HYPK, IAPP, IARS2, ICAM3, IDH3A, IDO2, IFNA21, IFNGR1, IFT172, IFT54, IFT57, IFT70A, IFT74, IFT80, IGF2BP1, IGF2R, IGFBP1, IGFBP6, IGFN1, IKBKE, IKZF1, IKZF5, IL10RA, IL13RA2, IL17B, IL1R1, IL2RA, IL37, IL5RA, IL6R, ILF3, INAVA, INHBA, INPP4B, INPP5B, INPP5K, INSC, INSRR, INTS10, INTS14, INTS7, IPO11, IPO13, IQGAP3, IQSEC1, IRAK2, IST1, ISY1, ISY1-RAB43, ISYNA1, ITFG2, ITGA4, ITGA8, ITGAE, ITGAV, ITGB4, ITIH1, ITSN1, IVL, IZUMO1, IZUMO4, JAG1, JAK1, JAKMIP1, JAM2, JAM3, JARID2, JCAD, JCHAIN, JMJD1C, JMY, JPT1, KALRN, KANSL1L, KAT14, KAT2B, KAT6A, KAT6B, KATNAL1, KBTBD2, KBTBD7, KCNAB1, KCNAB2, KCND3, KCNG1, KCNH3, KCNH5, KCNH7, KCNJ10, KCNK10, KCNK3, KCNT2, KCNU1, KCTD19, KDM1B, KDM2A, KDM4C, KDM5B, KDM6B, KDM7A, KDR, KEL, KIAA0319, KIAA0586, KIAA1217, KIAA2013, KIDINS220, KIF11, KIF13B, KIF15, KIF18B, KIF1A, KIF20B, KIF21A, KIF21B, KIF24, KIF3A, KIF3C, KIF5B, KIR2DS4, KIT, KITLG, KLB, KLC2, KLHDC7A, KLHL1, KLHL17, KLHL29, KLHL31, KLHL32, KLHL4, KLHL5, KLHL7, KLK1, KLK12, KLK3, KLK4, KMT2D, KMT2E, KMT5A, KMT5B, KNL1, KNSTRN, KNTC1, KPNA5, KPNA6, KREMEN1, KRT17, KRT24, KRT5, KRT76, KRTAP10-12, KRTAP10-6, KRTAP3-1, KRTAP4-12, KRTAP4-2, KSR1, L2HGDH, L3MBTL4, LALBA, LAMA2, LAMA3, LAMA4, LAMB2, LAMB3, LAMP2, LANCL1, LAP3, LARS1, LATS2, LCE2C, LCLAT1, LCNL1, LCP2, LDHAL6B, LDHC, LDLR, LDLRAD2, LDLRAD4, LETMD1, LGALS8, LGR5, LHCGR, LIG4, LIN28B, LIN7A, LINGO4, LIPF, LMAN2, LMNB1, LMOD2, LMTK2, LONP1, LPAR1, LPAR2, LRBA, LRFN5, LRGUK, LRP12, LRP2, LRP3, LRP5, LRP6, LRP8, LRPPRC, LRRC14, LRRC19, LRRC23, LRRC24, LRRC25, LRRC36, LRRC39, LRRC49, LRRC56, LRRC8D, LRRFIP1, LRRIQ1, LRRK2, LRRN1, LSG1, LTBP1, LTBP3, LTF, LUC7L, LUC7L2, LUC7L3, LYN, LYSMD3, LYST, LZTR1, MACC1, MACF1, MAD1L1, MAEL, MAGEA1, MAGEA4, MAGEL2, MAGI1, MALRD1, MAML3, MAN1A1, MAN2A1, MANSC4, MAOB, MAP2, MAP2K7, MAP4K4, MAPK10, MAPT, MARCKS, MARK1, MARK2, MAST2, MAST3, MAST4, MATN3, MATN4, MAZ, MBIP, MBNL1, MCCC2, MCF2L, MCPH1, MCTP1, MDGA1, MDM4, MECOM, MED12L, MED13, MED13L, MED21, MED23, MEF2A, MELTF, METTL1, METTL21A, METTL25, MGA, MIB1, MIER1, MIER2, MIGA1, MIPEP, MITF, MKLN1, MKNK1, MLF1, MLLT10, MLLT11, MLXIPL, MMP24, MMP28, MOGS, MON2, MORC1, MORC4, MPDZ, MPHOSPH10, MPHOSPH9, MPP4, MRGBP, MRGPRX3, MROH5, MRPL20, MRPL50, MRPS15, MRPS5, MS4A2, MSH3, MSH5, MSR1, MSRA, MT1A, MTA1, MTA2, MTBP, MTCL2, MTDH, MTFP1, MTFR2, MTG1, MTO1, MTOR, MTPAP, MTREX, MTX2, MUC15, MUC16, MUC17, MUC19, MUC21, MUC3A, MUC4, MYBL1, MYBL2, MYBPC1, MYCBP2, MYH11, MYH14, MYH7B, MYH8, MYO10, MYO16, MYO1F, MYO5A, MYO5B, MYO5C, MYO6, MYO9A, MYRF, MYRFL, MYT1, N4BP2, NAA16, NAALADL1, NACC2, NALCN, NALF1, NAV1, NAV3, NBEA, NBPF15, NCAPD3, NCKAP1, NCKAP5L, NCKIPSD, NCOA2, NCOA3, NCOR2, NDC1, NDE1, NDEL1, NEB, NEFH, NEFL, NEK10, NELFCD, NEMF, NEMP1, NEUROD2, NF1, NFASC, NFATC1, NFRKB, NGLY1, NHEJ1, NHSL1, NICN1, NIN, NIPBL, NIPSNAP2, NLGN1, NLGN3, NLGN4X, NLRP12, NLRP3, NLRP9, NME8, NMNAT2, NMT2, NNT, NOD2, NOM1, NOP14, NOS1, NOTCH1, NOTCH2, NPAP1, NPBWR1, NPEPL1, NPFFR2, NPHP3, NPHS1, NPL, NPRL2, NPVF, NR0B1, NR2C1, NR3C1, NRCAM, NREP, NRF1, NRG4, NRIP3, NRP1, NRP2, NRXN2, NSMCE2, NT5C1B, NT5C1B-RDH14, NT5C3A, NT5E, NTMT2, NTN3, NTRK3, NUAK1, NUCB2, NUDCD3, NUDT12, NUGGC, NUMB, NUP214, NUP54, NUP85, NWD1, OAS3, ODAD4, ODF2, ODF2L, ODR4, OLA1, OR10AG1, OR10H3, OR10K1, OR13H1, OR1L1, OR2D3, OR2L8, OR2M2, OR2T33, OR4A5, OR4C3, OR4E2, OR4F15, OR52I2, OR5B17, OR5B2, OR6C6, OR6C68, OR6C74, OR6F1, OR8K5, OR9K2, OSBPL10, OSBPL1A, OSBPL3, OSBPL8, OSGIN1, OSTCP2, OTOF, OTOG, OTOP2, OVCH1, OXCT1, P2RX1, P2RX4, P2RY1, P2RY12, P2RY2, P3H2, PABPC4, PADI3, PAH, PALB2, PALM, PAMR1, PANK2, PANX2, PANX3, PAPPA, PARD6G, PARG, PARL, PARN, PARP6, PARP8, PASK, PATL1, PAX3, PAX6, PAXBP1, PBLD, PBXIP1, PCBD2, PCCA, PCCB, PCDH15, PCDH20, PCDHA4, PCDHA9, PCDHB1, PCDHB10, PCDHB11, PCDHB2, PCDHGA9, PCDHGB4, PCDHGB5, PCLO, PCM1, PCMTD1, PCNX2, PCNX4, PCSK6, PCYOX1, PDE11A, PDE3A, PDE4D, PDE7B, PDE8A, PDE8B, PDIA4, PDLIM2, PDLIM5, PDRG1, PDS5B, PDX1, PDXDC1, PDZD2, PDZD8, PEAK1, PELI1, PER2, PEX6, PEX7, PFKM, PGD, PGM5, PGR, PHF10, PHF12, PHF13, PHF14, PHF20, PHF3, PHF6, PHKA1, PHKB, PHLDB1, PHLPP1, PHTF1, PHYKPL, PI4K2A, PIEZO2, PIGA, PIGN, PIGT, PIGX, PIH1D1, PIK3C3, PIK3CA, PIK3R1, PIKFYVE, PIP4K2C, PIP5K1C, PITPNM2, PIWIL1, PIWIL2, PIWIL4, PKDREJ, PKHD1, PKHD1L1, PKN3, PKP2, PLA1A, PLA2G15, PLA2R1, PLAGL2, PLCB2, PLCB4, PLCD3, PLCE1, PLCH2, PLD5, PLEC, PLEKHA6, PLEKHG3, PLEKHO1, PLK3, PLOD1, PLPP2, PLRG1, PLS1, PLTP, PLXDC2, PLXNA1, PLXNA3, PLXNA4, PLXNB1, PLXND1, PMEL, PMS1, PNPLA7, PNPT1, POF1B, POFUT2, POGZ, POLD1, POLD3, POLE, POLG, POLH, POLQ, POLR2M, POLR3B, POLR3D, POLRMT, POMT2, POT1, POTEF, POU1F1, POU3F3, PPIL4, PPM1K, PPP1R10, PPP1R12A, PPP1R15A, PPP1R15B, PPP1R16B, PPP1R42, PPP2CB, PPP2R2B, PPP2R3C, PPP2R5A, PPP4R3B, PPP4R4, PPP6R2, PPP6R3, PPRC1, PRAMEF10, PRCC, PRDM10, PRDM15, PRDM16, PRDM4, PRDM5, PRDM8, PRG4, PRKAA2, PRKACA, PRKAG3, PRKAR2A, PRKDC, PRKG1, PRMT3, PRMT5, PROS1, PROX1, PROX2, PRP4K, PRPF38A, PRPF39, PRPF40A, PRPH2, PRR30, PRR35, PRRC2C, PRRG4, PRSS48, PRUNE2, PRX, PSD, PSIP1, PSMA1, PSME3, PSME4, PSMG3, PTBP2, PTBP3, PTER, PTGR1, PTGS2, PTHLH, PTK2, PTK6, PTK7, PTPA, PTPN11, PTPN12, PTPN2, PTPN21, PTPN22, PTPN23, PTPN7, PTPRA, PTPRB, PTPRD, PTPRG, PTPRK, PTPRM, PTPRN, PTPRN2, PTPRZ1, PTRHD1, PUS7, PXDNL, PYCR2, PYGO1, QPRT, R3HDM2, RAB19, RAB28, RAB34, RAB37, RAB3GAP2, RABGAP1, RABL2B, RACK1, RAD17, RAD21, RAD23B, RAD51AP2, RAD54L, RAF1, RAI1, RAI14, RANBP17, RANBP6, RANBP9, RAP1A, RAP1B, RARS1, RASA3, RASAL2, RASD2, RASGRF2, RASSF4, RBAK, RBBP5, RBBP8NL, RBL2, RBM11, RBM27, RBM33, RBM6, RBMX, RBPMS, RC3H1, RCAN1, RCC1, RCOR1, REEP4, RELCH, RELN, REM1, REN, RERE, RESF1, RETSAT, RFC4, RFTN1, RGL3, RGN, RGP1, RGS1, RGS13, RGS4, RGS7, RGS7BP, RGSL1, RHOA, RHOBTB1, RHOG, RHOT1, RHPN1, RIC8B, RICTOR, RIMS1, RIMS2, RIN3, RIPK3, RIT2, RITA1, RLIG1, RMC1, RMND5B, RNASEK, RNF103, RNF103-CHMP3, RNF123, RNF145, RNF157, RNF167, RNF207, RNF213, RNF220, RNF38, RNPEP, ROBO1, ROBO3, ROCK1, ROCK2, RORB, ROS1, RP1, RP1L1, RPAP3, RPE65, RPGRIP1, RPL13A, RPL19, RPL21, RPL23, RPL3L, RPL4, RPP30, RPRD1A, RPS11, RPS14, RPS24, RPS29, RPS6KA5, RPS6KC1, RRAD, RRAS, RRM1, RRN3, RS1, RSPRY1, RSRC2, RTKN, RTN4RL2, RTTN, RUFY3, RUNDC3B, RUNX2, RUSC2, RXFP2, RXFP4, RXRA, RYK, RYR1, RYR2, SAAL1, SAFB, SAMD4A, SAMD8, SAMD9, SAMTOR, SAP30, SARDH, SART1, SATB2, SCAMP1, SCAMP3, SCAND3, SCAPER, SCFD1, SCLT1, SCN1A, SCN3A, SCN8A, SCP2, SCRN3, SCYL1, SDC4, SDCCAG8, SDR16C5, SDSL, SEC13, SEC14L1, SEC16B, SEC23IP, SELE, SEM1, SEMA3A, SEMA3C, SEMA3D, SEMA4B, SEMA6A, SENP2, SENP8, SEPSECS, SEPTIN14, SERBP1, SERPINB1, SERPINB5, SERPINE1, SERPINE2, SERPINH1, SETD1A, SETD2, SETD4, SETD5, SEZ6, SEZ6L, SEZ6L2, SF3B2, SFMBT1, SFRP4, SGSM1, SH2B3, SH2D3A, SH3GL2, SH3RF1, SH3TC1, SH3TC2, SHANK3, SHCBP1L, SHOC1, SHROOM2, SHROOM4, SHTN1, SI, SIDT2, SIGLEC9, SIN3B, SIT1, SLC12A4, SLC12A8, SLC13A1, SLC17A3, SLC17A6, SLC18A3, SLC1A2, SLC1A3, SLC22A11, SLC22A4, SLC23A3, SLC24A1, SLC25A13, SLC25A21, SLC25A22, SLC25A38, SLC26A6, SLC26A8, SLC27A6, SLC28A1, SLC29A2, SLC29A4, SLC2A1, SLC2A10, SLC2A2, SLC2A6, SLC33A2, SLC35B1, SLC35F1, SLC35F5, SLC37A4, SLC38A10, SLC38A12, SLC38A2, SLC39A5, SLC44A2, SLC44A3, SLC44A5, SLC45A4, SLC46A3, SLC4A10, SLC4A1AP, SLC4A4, SLC4A7, SLC4A8, SLC52A1, SLC52A2, SLC52A3, SLC5A9, SLC60A2, SLC6A12, SLC6A9, SLCO3A1, SLCO4C1, SLCO5A1, SLCO6A1, SLF2, SLIT3, SLITRK3, SLK, SLMAP, SMARCA5, SMARCC1, SMC5, SMG1, SMOC1, SMOC2, SMYD4, SNIP1, SNTG2, SNX14, SNX17, SNX25, SNX29, SNX31, SORCS1, SORCS3, SORL1, SOS1, SOS2, SOX13, SOX21, SOX5, SOX6, SP110, SP140L, SPAG16, SPAG8, SPATA16, SPATA20, SPATA25, SPATA6, SPATA7, SPECC1, SPEF2, SPG11, SPICE1, SPIDR, SPNS3, SPOCK2, SPRY1, SPSB3, SPTA1, SPTAN1, SPTB, SPTBN5, SREBF1, SREK1, SRGAP2, SRP54, SRPX, SRRM4, SSC5D, SSH2, SSTR4, SSU72, ST6GALNAC5, ST8SIA2, STAB1, STAG1, STARD3, STAT2, STC2, STK31, STON1, STON1-GTF2A1L, STRADB, STRIP1, STS, STT3B, STX4, SUCO, SUDS3, SUGP1, SULT1A2, SUMF1, SUPT7L, SURF4, SUZ12, SYCP2, SYN2, SYNC, SYNE1, SYNE2, SYNE3, SYNPO2, SYNPO2L, SYNPR, SYNRG, SYPL2, SYS1, SYT10, SYT6, SYTL2, TAB2, TACC2, TADA2A, TAF15, TAF3, TAGLN, TANC1, TAOK1, TAP2, TAPT1, TARBP1, TAS2R14, TAS2R20, TAS2R60, TASOR2, TBATA, TBC1D10B, TBC1D2, TBC1D22A, TBC1D23, TBC1D25, TBC1D26, TBC1D5, TBCD, TBCK, TBK1, TCAIM, TCF25, TCF4, TCHH, TCHHL1, TDRD3, TDRD5, TDRD9, TEAD1, TECRL, TELO2, TENM3, TENM4, TESK2, TET3, TEX14, TF, TFAP2B, TFB1M, TFG, TGFBR1, TGFBR3, TGM1, TGM3, TGM6, THADA, THRAP3, THSD1, THSD7A, TIE1, TIMM17A, TIMP2, TIPARP, TIPE3, TJP3, TKT, TLCD1, TLE4, TLL1, TLL2, TLN1, TLN2, TM6SF2, TM9SF2, TMC7, TMEM117, TMEM132E, TMEM138, TMEM150A, TMEM156, TMEM163, TMEM176B, TMEM183A, TMEM204, TMEM254, TMEM26, TMEM38B, TMEM39B, TMEM53, TMEM63A, TMEM64, TMEM94, TMF1, TMPPE, TMPRSS11E, TMPRSS11F, TMPRSS6, TMPRSS7, TMTC2, TMX3, TNFAIP3, TNFAIP6, TNFRSF10C, TNFRSF10D, TNFRSF19, TNFSF18, TNKS2, TNNI3K, TNXB, TOGARAM1, TOP1, TOP2A, TOP2B, TOPBP1, TOR1AIP1, TOR1B, TP53INP1, TPH1, TPP2, TPR, TRAF3IP3, TRAK2, TRAPPC11, TRAPPC13, TRAPPC8, TRIM2, TRIM21, TRIM24, TRIM28, TRIM36, TRIM37, TRIM46, TRIM5, TRIM51, TRIM66, TRIM9, TRIO, TRPC1, TRPM3, TRPM7, TRRAP, TSHR, TSHZ2, TSPEAR, TSR3, TSSK3, TTC19, TTC21A, TTC21B, TTC27, TTC3, TTC8, TTF1, TTK, TTN, TUBB3, TUBD1, TUBE1, TUBGCP5, TUT4, TVP23C, TVP23C-CDRT4, TXNDC11, TXNRD1, TYW1B, TYW5, UACA, UAP1, UBAC2, UBE2D1, UBE2E1, UBE2J2, UBE2O, UBE2Q2, UBE2Z, UBE3C, UBR3, UBR5, UBXN8, UFL1, UFSP2, UGT2B17, UHRF2, UIMC1, UMOD, UMPS, UNC13C, UNC79, UNC80, UNK, UPF3A, URB1, URB2, UROD, USF3, USH2A, USHBP1, USP1, USP14, USP2, USP22, USP25, USP28, USP34, USP37, USP38, USP40, USP47, USP7, USP9X, USPL1, UTP20, UVSSA, VAC14, VAMP8, VARS2, VAV2, VCL, VKORC1L1, VMO1, VMP1, VN1R2, VNN1, VNN2, VPS13A, VPS13C, VPS13D, VPS18, VPS37D, VPS41, VPS4B, VPS50, VTA1, VWA8, VWCE, VWDE, VWF, WASL, WBP11, WDFY3, WDR11, WDR18, WDR3, WDR38, WDR49, WDR7, WDR70, WDR72, WDR75, WDR77, WIPI1, WIPI2, WNK2, WNT5A, WRNIP1, WTAP, WWC2, WWC3, XPNPEP2, XPO1, XPO4, XPO7, XPOT, XRN1, XYLT2, YEATS2, YIF1A, YLPM1, YTHDC1, YTHDF1, ZAN, ZBBX, ZBTB38, ZBTB43, ZC3H18, ZC3H7A, ZC3HAV1, ZCWPW1, ZDHHC13, ZFC3H1, ZFP14, ZFP57, ZFYVE1, ZG16, ZGRF1, ZIC3, ZIM3, ZMAT1, ZMIZ1, ZMYM4, ZMYND11, ZMYND8, ZNF100, ZNF107, ZNF169, ZNF174, ZNF205, ZNF208, ZNF219, ZNF251, ZNF264, ZNF267, ZNF274, ZNF280D, ZNF282, ZNF283, ZNF287, ZNF354A, ZNF358, ZNF384, ZNF385C, ZNF398, ZNF420, ZNF425, ZNF468, ZNF479, ZNF496, ZNF497, ZNF516, ZNF518A, ZNF534, ZNF574, ZNF606, ZNF608, ZNF609, ZNF626, ZNF646, ZNF684, ZNF69, ZNF70, ZNF708, ZNF726, ZNF728, ZNF772, ZNF839, ZNF841, ZNF99, ZP2, ZP4, ZRANB3, ZRSR2, ZSCAN32, ZSCAN5A, ZSWIM5, ZSWIM8, ZYG11B
Column: 41467_2022_29655_MOESM5_ESM.xlsx-G-R1-Unnamed_38
Caption: of AKT1 results in a more dramatic reversion of resistance in M-R cells (Fig. **3**)  Supplementary Dataset 3

Paper: PMC9019088 (part 9 of 14)
